Gene lists read by software from the paper's tables and supplementary files (Rummagene). Names were converted to human gene symbols, whatever the organism studied; row order is not kept.

Genes (736): AARS2 AATF ABCF3 ABHD17B ABITRAM ACER2 ACOT11 ACTR1A ACTR3C ACVR2A ACY1 ACYP1 ADAMTS1 ADAMTS16 ADAT1 ADGRB2 ADGRF1 AHCTF1 AKAP19 ALDH9A1 ALOX5 ALOXE3 AMY2B ANGEL2 ANKAR ANKMY1 ANKRD10 ANKRD13B ANKRD18B ANO6 AP1B1 AP3M1 AP4S1 AP5M1 APBB2 APEX1 APMAP APOL3 AREG ARFGEF1 ARFGEF2 ARHGEF11 ARHGEF16 ARID1A ARID4A ARL3 ARL8B ASAH1 ASB2 ASB6 ATG5 ATP1B3 ATP5F1A ATP5F1B ATP5MC2 ATP5MF AVEN AXL B3GALT9 B4GALT1 BACC1 BAIAP2 BCKDHB BCL7A BCLAF1 BLCAP BNIP2 BOLA2B BRAP BRMS1 BRWD3 BTG3 BZW1 BZW2 C14orf93 C18orf54 C19orf44 C1RL C2orf76 C5orf34 CAB39 CADM4 CALML4 CASP9 CBR3 CCAR1 CCAR2 CCDC159 CCND2 CCNG2 CCNJ CD151 CD320 CD59 CD69 CDAN1 CDC16 CDC27 CDIN1 CDK7 CEP68 CEP76 CEP89 CETN2 CFL1 CHCHD1 CHCHD4 CHD2 CHRNA5 CIAO2B CKAP2 CKAP4 CLN5 CLTA CNBP CNKSR3 CNN3 COASY COPG2 COPS9 COX19 COX7A2 CPEB4 CPOX CREBBP CRY1 CRYAB CRYGS CSNK2A3 CSNK2B CTNNB1 CTSC CUL7 CWC27 CXXC5 CYCS DAD1 DAPK3 DCAF10 DCAF17 DCAF4 DCAF5 DCBLD1 DCN DDTL DEAF1 DEGS1 DHFR DHX9 DIAPH3 DIS3 DISC1 DMC1 DMTF1 DNAJC1 DNAL1 DNHD1 DOLPP1 DPYSL3 DTD1 DTL DTX4 DUSP12 DYNC1LI2 DYNLRB1 ECD ECT2 EEF1A2 EFCAB10 EFCAB7 EFEMP1 EFHD2 EGFR EIF3I EIF4A1 EIF4B ELOVL1 EMD ENO1 ENY2 EOLA2 EPC1 EPDR1 EPRS1 ERICH1 ERLIN1 ERO1A ERO1B ESCO2 ESS2 EVI5L EVL EXOC2 EXOC6B FAAP24 FADS3 FAM110B FAM120A FAM120AOS FAM133B FAM220A FAM234A FAM234B FAM50A FAM86B1 FANCC FAT4 FBXO4 FBXO6 FBXW2 FEZ1 FGGY FHIP1A FICD FIRRM FKBP2 FKBP7 FLCN FN1 FNBP1L FOLH1 FOXRED1 FRMD4B FXYD2 G3BP1 GABPB1 GALNT12 GALNT3 GAS2L1 GBA2 GGCT GHITM GK5 GLDC GLRX GLS GLT8D2 GNPTAB GOLGA3 GOLM1 GORAB GOSR2 GPATCH2 GPCPD1 GPD1 GPD1L GPR156 GPR87 GPSM3 GPX4 GSDMB GSR GSTK1 GTF2E1 GTF2H1 GTF3C2 GULP1 GUSB H2BC11 H2BC21 HARBI1 HASPIN HDDC3 HDGFL3 HEXB HIGD2A HINFP HLA-DPB1 HLX HM13 HMCES HMGN3 HMGN5 HMGXB4 HOGA1 HSBP1 HYAL1 HYAL2 ICE1 IFI27L2 IFIT5 IGBP1 IGF2BP2 IGSF3 IL6 IMP4 INO80B INPP5J INPPL1 INSYN2B IP6K2 IRAK1BP1 IRF5 ISCA1 ITFG1 ITGA4 ITGB3BP IZUMO4 JADE2 JPH1 KANK1 KANSL1 KBTBD8 KCTD11 KCTD2 KCTD4 KCTD9 KDELR2 KIAA0513 KIF13B KLF5 KLHL2 KLHL5 KLRG1 KRABD5 KRT19 LAMC1 LARGE1 LATS1 LDHA LDHB LIMD1 LMBR1 LMBRD1 LMCD1 LMNB2 LOC102724023 LONP2 LOX LYST LZTFL1 MACROH2A2 MAFF MAGED2 MAGED4B MAP3K20 MAPK13 MAPK6 MARCHF7 MARK3 MATR3 MCCC1 MCM7 MCPH1 MDP1 MED7 MED8 MEF2D MESD METTL5 MFAP3 MIB1 MICAL3 MICALL1 MIER3 MMADHC MMP7 MPC1 MPZL1 MRAS MRFAP1L1 MRGPRF MRPL16 MRPL17 MRPL9 MRPS18C MRPS25 MSR1 MSRB3 MTCP1 MTERF1 MTF2 MTG1 MTREX MTRFR MVB12B MYBBP1A MYO3B MYORG N4BP1 N4BP2 NAA60 NAMPT NANOS1 NAP1L4 NAPSA NAT10 NBN NCAPD2 NCEH1 NDRG2 NDUFA6 NDUFA8 NDUFB3 NDUFC2-KCTD14 NDUFS3 NEK2 NEO1 NEXN NFKBIA NHERF2 NNMT NOP56 NPC2 NPIPA7 NPPC NPTN NRP1 NRSN2 NSUN3 NUDT12 NUDT21 NUP62 NUTF2 NXT2 OCEL1 OCLN ORMDL3 OSBPL2 OTUD7B OXR1 PA2G4 PAFAH1B1 PAFAH2 PARP6 PARVB PATL1 PBXIP1 PCDHGC3 PCLO PCNX4 PCYT2 PDCL PDGFC PDGFRB PDSS1 PELI1 PELI3 PEX3 PFDN2 PFDN5 PGBD5 PHACTR4 PHF14 PIAS4 PICK1 PIGB PIGL PIK3CB PIP4K2A PITPNC1 PJA1 PKM PLCD1 PLD2 PLEKHG1 PLEKHH3 PML PMM1 PMM2 PNKD PNO1 PNPT1 PODXL2 POFUT1 POLD1 POLG2 POLK POLR1G POLR2M POMZP3 POPDC2 POU2F1 POU6F1 PPP1CB PPP1R13L PPP1R14B PPP1R1C PPP2R3A PRDX1 PRNP PRPF19 PRR14L PRR5L PRR7 PRSS16 PSEN1 PSG4 PSMB1 PSMB3 PSMD1 PSMD14 PSMD4 PSMD9 PSPC1 PTGER2 PTGES3L PTPDC1 PTPN21 PUS3 PVRIG PYROXD1 QNG1 QPCTL QTGAL RAB1B RAB32 RAB3IP RAB7B RAP2B RASSF2 RBKS RBM24 RBM39 RBMX RCOR1 REXO2 RGS5 RHOT2 RIBC1 RIC1 RIC8B RILP RIMKLB RIMS3 RIOK1 RIOX1 RIPOR1 RNASEL RNFT1 RNLS RP2 RPF2 RPL12 RPL15 RPL21 RPL24 RPS29 RPS4X RPS6KA2 RPS6KA3 RPS6KA6 RPUSD2 RRP8 RSU1 RTCA RTN4R S100A10 S100A3 SAA1 SAMHD1 SAMTOR SARDH SCNM1 SCO1 SCOC SEC22A SEC23IP SEC24C SEL1L3 SEMA3B SEPTIN7 SERBP1 SETD2 SFMBT1 SFN SGSM2 SH3PXD2B SLC18B1 SLC25A5 SLC30A9 SLC39A8 SLC44A1 SLC4A1AP SLC68A1 SLC6A20 SLX4 SMAD5 SMARCD1 SMKR1 SMOX SMYD5 SNAI2 SNAP23 SNAPC3 SNRPA SNRPA1 SNRPD2 SNU13 SNX14 SNX16 SOCS7 SOD2 SORBS3 SP100 SPAG7 SPAST SPP1 SRP19 SRPX2 SRSF10 SSB SSPN ST6GAL2 STAP2 STARD13 STIM1 STIP1 STPG1 STRBP STYXL1 SULT1C4 SUMF1 SYMPK TARBP2 TARDBP TBC1D13 TBC1D24 TBC1D2B TBCEL TCEAL4 TCP1 TEKTIP1 TENT5B THAP2 TIMELESS TIMM17B TK2 TLL2 TM2D1 TM7SF2 TMA16 TMCC1 TMEM106B TMEM120A TMEM126A TMEM150A TMEM167A TMEM169 TMEM201 TMEM209 TMEM214 TMEM245 TMEM259 TMEM91 TMF1 TMPO TNFRSF9 TOP1 TRAF3 TRIM13 TRIM21 TRIM46 TRIM6 TRIP10 TRMT2A TRNAU1AP TSEN2 TSLIG2 TSPAN14 TTC27 TTC32 TTC38 TTC39A TTI1 TUBB2B TUBB6 TWF2 TXLNG TXN TXNDC17 TXNDC5 TZMP1 UAP1 UBA5 UBA52 UBE2C UBE2D2 UBE2D4 UBE2G1 UBE2N UBR4 ULK2 UMPS UPK1B UQCRB USH1C USP14 USP15 USP3 USP31 USP43 VASH1 VEGFA VMA12 VOPP1 VPS28 WASHC5 WDPCP WDR12 WDR6 WDR89 YARS2 YPEL2 YTHDC2 ZBBX ZBTB10 ZBTB35 ZBTB5 ZC3H7B ZC3HC1 ZCRB1 ZDHHC21 ZMPSTE24 ZNF135 ZNF17 ZNF300 ZNF35 ZNF367 ZNF384 ZNF439 ZNF462 ZNF525 ZNF584 ZNF626 ZNF681 ZNF71 ZNF77 ZNF792 ZNF808 ZNF81 ZNF839 ZRANB2 ZSCAN23 ZWILCH ZYG11B
Column: 12967_2024_5575_MOESM1_ESM.xlsx-NS-POD3-NS-POD3_DOWNREGULATED

Genes (1023): AADAT ABCA3 ABCB1 ABCC3 ABHD17C ABHD18 ACAA1 ACSL1 ACSL4 ACVR1 ADAM17 ADAMTS14 ADAR ADNP2 ADORA2B AFF1 AGPAT3 AK1 AKAP12 AKAP13 ALDH8A1 ALG9 ALKBH4 AMIGO1 AMOTL2 AMT AMZ1 ANAPC10 ANAPC2 ANK2 ANKRD12 ANKRD13A ANKRD37 ANO4 ANP32B ANXA9 AP1M1 AP1S1 AP5S1 APC APLF APOO APPBP2 ARF1 ARF6 ARHGEF40 ARID3B ARL17B ARL2 ARL4A ARPC1B ARPC4-TTLL3 ARPIN ASAP3 ASB8 ASB9 ASH1L ASNS ASPHD1 ASS1 ATOH8 ATP11B ATP5MJ ATP6V1F ATP8B1 ATXN1 ATXN7L3 AUTS2 B3GALT4 B3GNT4 B4GALT7 B4GAT1 B9D2 BACE2 BAZ1A BAZ2A BBX BCDIN3D BCHE BCKDK BCL6 BDNF BFAR BIRC6 BLMH BMI1 BNC2 BRCA1 BRCA2 BRD10 BSCL2 BTBD7 BTBD8 BUD13 C10orf88 C16orf46 C1QBP C1orf56 C2CD2L C2CD5 C2orf92 C9orf85 CACUL1 CALCRL CAPN10 CAPN15 CAPRIN1 CAPRIN2 CBFB CBX7 CC2D1A CC2D1B CCDC122 CCDC137 CCDC174 CCDC18 CCDC200 CCDC51 CCDC71 CCDC91 CCNB1 CCNE2 CCNYL1 CCT7 CCZ1 CD47 CD99L2 CDC26 CDC34 CDC42EP1 CDC42SE1 CDC73 CDH6 CDK18 CDK2AP1 CDK3 CDK5RAP1 CDK5RAP3 CDKN2C CDNF CDT1 CDYL CDYL2 CEP20 CEP41 CEP70 CERCAM CFAP70 CFAP91 CFH CHAF1A CHDH CHIC2 CHKA CHMP6 CHRNB1 CHURC1 CIAO2A CKAP2L CKS2 CLEC16A CLIP1 CLK2 CLK3 CLSTN2 CLTB CLTC CLYBL CMIP CMPK1 CNN1 CNOT4 CNOT9 CNTN3 COCH COG8 COL6A3 COL7A1 COMMD2 COMMD6 COPA COQ3 CORO2A COTL1 COX10 COX17 COX20 COX7C CPAP CPLANE1 CPNE7 CPPED1 CPQ CPSF2 CPVL CRAMP1 CREBRF CREG1 CRIP1 CRISPLD1 CSF1 CSNK2A1 CTC1 CTNNBIP1 CTPS2 CUL5 CXCL16 CXCL8 CYP1B1 CYP3A5 DAAM1 DAP3 DAPP1 DBNDD1 DBR1 DCAF13 DCAF15 DCDC2 DCPS DDR1 DDX19A DDX21 DDX49 DDX51 DDX59 DEDD DEFB4A DENND10 DERL1 DGAT2 DGKD DGKH DHRS12 DIMT1 DKK3 DLGAP4 DMRTA1 DNAAF11 DNAAF4 DNAJA1 DNAJC6 DNASE1L1 DNMT3B DOCK5 DPH2 DPY19L4 DPYD DR1 DRAP1 DRG2 DYNLL1 E2F6 EAF2 ECHDC2 ECSIT EDC4 EDEM2 EDRF1 EEF1G EFHC1 EIF2B3 EIF3A EIF3B EIF4G3 EIF6 ELAC1 ELMOD3 ELOF1 ELP1 EMC10 EMP3 ENAH ENPP2 EPB41L5 EPN1 EPS8 EPS8L2 ERCC3 ERMARD ESRP2 EXOSC4 EXPH5 EXTL2 F2RL1 FABP5 FAM156B FAM174B FAM199X FAM47E FAM89B FAN1 FANCA FANK1 FAR1 FBXL13 FBXL15 FBXO17 FBXO9 FBXW10B FCHO2 FES FGD4 FGF1 FGFR1 FH FHIP1B FLNA FLOT2 FLVCR1 FMNL1 FNDC10 FSTL1 FTSJ1 FUCA1 FURIN GAA GAB2 GABARAP GABARAPL2 GABBR2 GABPB2 GABRE GALNT5 GALNT6 GALNT7 GAMT GARNL3 GATA2 GBE1 GCNT3 GDE1 GEMIN2 GFPT1 GGCX GGH GGPS1 GIGYF2 GIPC1 GLMP GLOD4 GLRX5 GLT8D1 GLYCTK GMDS GMPS GNE GNL2 GNPNAT1 GOLGA8A GOT2 GPAT3 GPATCH4 GPC4 GPR39 GPRASP3 GPRC5C GPRIN2 GRIP1 GRPEL2 GRSF1 GRTP1 GSTA4 GSTCD GSTZ1 GTF2B GTF2IRD2 GTPBP10 H2AC18 H2AZ2 HACD4 HAGHL HAS3 HAVCR2 HCFC1 HDAC10 HDAC2 HEATR5B HEATR6 HECTD1 HELB HELLS HHAT HIBCH HIF1AN HINT3 HIP1 HIVEP2 HMMR HNRNPDL HNRNPH2 HNRNPH3 HNRNPL HOXB3 HOXC4 HS1BP3 ICA1 ICMT IDH1 IDI1 IER3 IFIT2 IFITM3 IFT172 IFT20 IFT52 IFT88 IGF2BP3 IGHMBP2 IL17D IL36R IMMP2L IMPDH1 IMPDH2 ING5 INO80 INTS3 INTS4 INTS5 INTS6L IQSEC2 IRAK1 ISG20 ITGB5 ITM2A ITPKA JAGN1 JKAMP JOSD1 JRK JUN KALRN KATNAL1 KBTBD11 KBTBD3 KCMF1 KCNC4 KCNIP4 KCNS3 KIAA1191 KIFC2 KITLG KLF12 KLF7 KLHDC3 KLHDC7A KLRG2 KMT2B KRABD3 KRIT1 KRTCAP2 KXD1 KYNU L3MBTL2 LAMB2 LAMB3 LARP1 LARP4B LARP6 LBHD1 LDLRAP1 LGALS9 LHFPL2 LIAT1 LIG1 LIMK2 LIN37 LIN52 LIPC LMF1 LNP1 LNPEP LNPK LONP1 LONRF1 LPAR2 LPCAT1 LRP8 LRPAP1 LRRC36 LRRC37A2 LRRC41 LRRK2 LRSAM1 LSM11 LSM12 LSP1 LTB LTB4R LTN1 LUC7L3 LURAP1 LYRM1 LZTS2 MAD2L1BP MADD MAGT1 MAK16 MALL MALSU1 MANBA MAP10 MAP3K4 MAP3K9 MAP7 MAPK15 MAPKAPK5 MARCHF1 MARCHF4 MARVELD2 MAST4 MAVS MBTPS2 MCRS1 MED13L MED18 MED24 MEGF11 MELTF METTL6 MFN1 MFSD2A MGAT1 MGME1 MIA3 MICU1 MIDEAS MIF4GD MINDY3 MIPEP MKNK1 MLLT1 MLX MMRN2 MOGS MOK MORN4 MPC2 MPHOSPH10 MPV17L2 MRI1 MRPL12 MRPL32 MRPL39 MRPL46 MRPS21 MSANTD2 MT1F MT1M MTA1 MTCH1 MTCL2 MTHFR MTMR3 MTRES1 MTURN MVK MXD1 MXD3 MYCBP2 MYL12A MYLK MYO1D MYSM1 MZT2B NAA16 NAA25 NAA80 NANS NCAPD3 NCBP3 NCOA7 NDRG4 NDUFA7 NDUFAF2 NDUFAF7 NDUFB11 NEFM NEIL3 NEK3 NET1 NETO2 NF1 NF2 NFATC4 NFKBIZ NHLRC2 NHLRC3 NHSL3 NIBAN1 NINJ1 NIPAL3 NKTR NLGN1 NLGN2 NOA1 NOL12 NR2F6 NR6A1 NRBF2 NRXN3 NSDHL NSF NSFL1C NSMAF NT5C NTF3 NUDT14 NUDT15 NUDT18 NUP133 NUP93 OBI1 OBSL1 OCIAD1 OCIAD2 ORC2 ORC3 PAFAH1B2 PANK3 PAOX PARP4 PCDHGB2 PCGF1 PCGF5 PCNX2 PDCD4 PDCD6 PDE10A PDLIM1 PDXDC1 PES1 PEX12 PEX7 PGM2L1 PGP PHC2 PHLPP1 PHYHD1 PICALM PIKFYVE PIP4P2 PIWIL4 PKP3 PLA2G12A PLD6 PLEC PLEKHA7 PLOD1 PLOD3 PLSCR3 PMF1 PNPLA8 POLA1 POLD4 POLE POLE4 POLH POLQ POU3F3 PPFIBP2 PPIE PPIL4 PPIP5K1 PPL PPM1B PPP1R12C PPP1R14A PPP1R1A PPP1R8 PPP1R9B PPP2R5C PPP4R2 PPP6R1 PPT2 PRELID2 PRKCSH PROM2 PRORP PROSER1 PSG5 PSMA2 PSMB5 PSMD11 PSRC1 PSTK PTBP3 PTGES PTGES2 PTGR2 PTPN23 PTPN3 PWWP2B QARS1 QKI QRSL1 QTRT1 R3HCC1 RAB11FIP1 RAB24 RAB35 RAB5IF RAB8B RABGGTA RACK1 RAD21 RAD52 RAD54L RALGAPA2 RALGDS RALY RAMACL RANBP1 RARS1 RBM45 RBMS1 RBPMS RCC1 RCC1L RCCD1 RCHY1 RETSAT RFTN1 RFX1 RFXAP RGPD5 RGPD8 RGS17 RGS3 RHOG RINL RLIG1 RLN2 RMND5A RND1 RNF169 RNF185 RNF215 RNF216 RNF32 RNF34 ROM1 ROPN1L RP1 RPGRIP1L RPH3AL RPL14 RPL23 RPL23A RPL36AL RPL38 RPLP1 RPP25L RPS10-NUDT3 RPS19 RPS23 RPS27 RPS6KA5 RPS9 RRP15 RSPRY1 RTL8B RUFY3 RUMY3 RUSC1 RXRB SACK1G SAMD5 SBF1 SCAMP2 SCAMP5 SCARB2 SCEL SCYL2 SDCBP2 SDHAF4 SEC14L1 SELENOH SELENOI SEM1 SEMA5A SENP2 SEPSECS SERF1B SERTAD1 SERTAD2 SF3B1 SGF29 SH2B1 SH3BGR SH3BGRL2 SH3GL2 SIK3 SIKE1 SIM2 SKA3 SKIC8 SLC12A8 SLC16A3 SLC22A3 SLC22A4 SLC22A5 SLC25A13 SLC25A23 SLC35A2 SLC35B4 SLC35C1 SLC39A13 SLC44A2 SLC4A11 SLC4A8 SLC7A1 SLC9A6 SLC9A8 SLCO2A1 SLIT2 SLX1A SMAGP SMARCA5 SMARCE1 SMC4 SMIM10L1 SMIM10L2A SMIM11 SMIM7 SMO SMURF2 SMYD2 SNRPB SNRPD3 SNX13 SNX15 SNX2 SNX25 SNX33 SPAG17 SPAG5 SPCS2 SPRING1 SPRY2 SPTBN1 SPTBN4 SPTLC3 SREK1IP1 SRP9 SRRD SRSF12 SS18 SSH3 ST13 STARD5 STAT5B STIL STK32C STRAP STRIP1 STRN4 STX10 SUCO SULT1C2 SUMO1 SYCE1L SYNE1 SYNGR3 SYNJ2BP SYNJ2BP-COX16 SYT12 SYTL4 TACO1 TAGLN TARS2 TATDN2 TBK1 TBX19 TCEA2 TCEAL9 TCTN2 TDRD7 TEAD3 TENM2 TET3 TEX10 TFB1M TFG TFIP11 TFPI TFPI2 TGFBI THRAP3 THRB THUMPD2 TIAL1 TIMM17A TIMM23 TIRAP TKT TLCD4-RWDD3 TLR1 TMED8 TMEM160 TMEM184A TMEM184B TMEM243 TMEM25 TMEM250 TMEM41B TMEM42 TMEM43 TMEM81 TMOD2 TMT1B TNC TNFAIP2 TNRC6B TNS3 TONSL TOP2A TP53BP1 TPCN1 TPT1 TRAF4 TRAPPC6B TREX1 TRIM15 TRIM33 TRIM47 TRIM59 TRIP13 TRIQK TRIR TSC22D4 TUBGCP2 TUT7 TXNL4A U2AF1 UBA6 UBAP2L UBE2D1 UBE2E1 UBE2M UBQLN1 UBR3 UBR5 UBTF UCHL3 UCP2 ULBP3 UNC13B USP1 USP10 USP36 UTP4 VAMP1 VARS1 VARS2 VAV1 VIRMA VNN2 VPS26C VPS35 VPS9D1 VSIG10 VWCE WAC WASF2 WASHC2A WDR62 WDR7 WDR73 WHRN WSB2 WWOX XPO4 XYLT2 YWHAQ YY2 ZBTB12 ZBTB3 ZC2HC1C ZC3H7A ZC3HAV1L ZCCHC4 ZFP62 ZFP69B ZFP82 ZFR ZKSCAN4 ZKSCAN7 ZMAT3 ZMYM2 ZMYM3 ZMYND8 ZNF117 ZNF181 ZNF185 ZNF250 ZNF287 ZNF322 ZNF334 ZNF358 ZNF429 ZNF444 ZNF471 ZNF484 ZNF507 ZNF512B ZNF518B ZNF524 ZNF529 ZNF547 ZNF561 ZNF638 ZNF684 ZNF737 ZNF770 ZNF776 ZNF778 ZNF823 ZNF84 ZNF844 ZNG1F ZNHIT3 ZPR1 ZWINT
Column: 12967_2024_5575_MOESM1_ESM.xlsx-NS-POD3-NS-POD3_UPREGULATED

Genes (314): ABCB7 ABI3BP ACAA2 ACACA ACOX1 ACP1 ACTN4 ACTR10 ADORA1 ADTRP AGL AK5 AKAP19 ALDH5A1 ALDOA ANKRD33 ANXA4 APLP1 APOC1 ARAP2 ARF1 ARL17B ARMC2 ASB16 ATP9A BAK1 BANK1 BANP BCL2L11 BFSP1 C1orf56 C2orf15 CALM3 CAPZA2 CCDC110 CCDC146 CCDC15 CCDC174 CCDC18 CCDC7 CCDC88C CCIN CCL11 CCSAP CDAN1 CDCA5 CEP83 CFAP36 CFDP1 CHCHD5 CHEK1 CIT CLASP2 CLIP2 CLSTN3 CMAS CNOT11 COG3 CORO1B CORO2B CRIPT CRMP1 CSF3 CST3 CTNND1 CTR9 CUL4A CUTA CYP4F2 DAW1 DCUN1D5 DDX60 DGKG DHX9 DIRAS3 DNAAF4 DOK7 DPP9 DSTYK DUOX1 EFHD2 EHD4 EIF4E3 ERBB3 ERCC3 F12 FAM131A FAM169A FAM174A FAM187A FBN1 FBXL19 FBXO17 FDFT1 FKTN FMN1 FOXA3 FRK GALNT10 GATM GCC2 GDAP1 GDPD3 GINS2 GOLGA7 GOLGA8A GOLGA8N GPR157 GPR35 GPR75 GRB2 GRIN3B H2AC15 HECTD2 HIVEP1 HMGN5 HMMR HOXB2 HSD17B7 HSPA13 ICOSLG IFI35 IGFBP7 IGIP IL17RD IL1A IL7R IMMP1L INHBA IQGAP1 ITGB4 ITPRID1 ITPRIP KARS1 KCTD4 KIAA0408 KLHDC1 KLLN KNL1 KNTC1 KRT80 LATS1 LCN15 LLGL2 LPCAT2 MACROH2A1 MAP9 MAPK8IP3 MARK2 MBTPS2 MCM2 MDGA1 MED20 MERTK METTL15 MEX3D MFAP2 MGA MIGA1 MRPL1 MRPL30 MST1R MT2A MTX2 MYO18A MYOZ3 NBPF20 NCALD NCOA2 NEDD8-MDP1 NEIL1 NMB NODAL NOP9 NPIPA9 NRBP1 NSUN7 NTPCR NUAK2 NUBP1 NUF2 NYNRIN OIP5 PARD3 PCDHGA4 PDHA1 PDP1 PEF1 PFN4 PHLDA3 PIGN PIR PKLR PLBD1 PLD2 PNMA2 PNPO PPCS PPFIBP1 PPM1L PPP1R1C PPP4C PRCD PSEN2 PSMA7 PSRC1 PTPRZ1 QTMAN RAB11FIP1 RAB19 RAB3GAP1 RAG1 RANBP2 RAPGEF6 RBFA RBM4B RELN REPS2 RHBDL1 RIPK2 RLN2 RNASEL RNF141 RNF146 RPL28 RPL35A RPLP2 RPS15 RRP8 RTF2 RTN4 SACK1D SALL4 SC5D SCAMP1 SCLT1 SCN9A SDHD SEC61A1 SELENOW SH2D2A SIPA1 SLC22A23 SLC27A5 SLC2A8 SLC6A8 SLC75A1 SLPI SMG6 SMTNL2 SNN SNRNP48 SNRNP70 SNRPN SOWAHD SOX7 SPINK13 SRGAP2B STAU1 STIM2 STK10 SYNJ2BP-COX16 TAF9B TBC1D23 TBCK TEX2 THTPA TICRR TM2D3 TMEM140 TMEM143 TMEM156 TMEM243 TMEM50B TNFRSF14 TNFRSF25 TNIP3 TOMM7 TRIM29 TRIM36 TRIP13 TRPM8 TSPAN4 TTBK2 TTC12 TUBB TWF1 TXNRD1 UBA52 UBE2V2 VAMP3 VASN WDR74 WDR90 WFDC2 WRAP53 ZBTB3 ZBTB44 ZC3H7B ZC4H2 ZCWPW2 ZDHHC21 ZFPL1 ZNF177 ZNF185 ZNF33B ZNF395 ZNF445 ZNF615 ZNF628 ZNF777 ZNF852 ZNF865 ZNG1E
Column: 12967_2024_5575_MOESM1_ESM.xlsx-AS-POD-AS-POD_DOWNREGULATED

Genes (295): ACY1 ADA2 ADGRB3 ADPRM ADRA1B AFF3 AGBL2 AKAP3 ALDH6A1 AMD1 ANKRD42 ANKRD9 ANKS6 ANP32B APRT ARHGAP29 ARHGAP45 ARHGEF6 ARL4C ARMC6 ATP11A ATP5F1C ATP6V1E2 BAP1 BCOR BDKRB1 BOLA1 C19orf25 C19orf81 CA3 CACNA1D CALD1 CAMK1D CAND1 CAPN1 CATSPERQ CCDC61 CCN1 CCNE2 CCNT1 CDH5 CDIN1 CDR2 CEP162 CFAP91 CHD3 CHDH CHN1 CHPF CHTF8 CMC2 CNTNAP3C COL4A6 CPLANE1 CRYBG1 CYFIP2 DCAF15 DDX27 DEF8 DMTN DNAJB4 DNAJC16 DPAGT1 DPH5 DPP8 DRD2 DSC2 DUS4L EBF4 EBPL EEF1AKMT3 EFEMP2 EGLN2 EHHADH ELF3 ETV4 FAIM FAM131C FASTKD4 FIRRM FMOD GAA GAL GATD1 GBP5 GCC1 GCHFR GDF5 GEM GLTP GNAI3 GPHRB GRIP2 GTPBP10 H2BC15 HAUS7 HCK HDAC11 HEBP2 HGH1 HLA-DQB1 HLCS HOXC8 IARS1 ICAM1 ID4 IFI30 IFIT1 IFTAP IGBP1 IL36R INTS1 KCNIP4 KCNK6 KIAA0513 KIFAP3 KLF11 KLHL18 LAMB1 LIG1 LOXL3 LSM5 LSM6 LSP1 MAP3K1 MAPK8 MASP2 MEGF10 MEN1 METTL18 MFAP1 MGARP MILR1 MKX MLH3 MMP23B MMP3 MRPL32 MRPL42 NCEH1 NCKAP5 NDUFA13 NDUFB9 NECTIN3 NEK4 NME3 NPEPPS NR2C2 NRG2 NRL NT5C3B NT5DC1 NTAN1 NUP210 OAS1 OGG1 OXLD1 P2RX5 P3H1 PAICS PAPSS2 PAQR7 PCDH7 PCDHB2 PCGF6 PCSK5 PDE6G PDIA6 PDPN PERM1 PGAP2 PGAP4 PGBD2 PGF PHACTR1 PHF19 PHGDH PI3 PIAS2 PINK1 PLA2G7 POC1B POLR3H PRIMPOL PRKN PRR19 PRSS36 PSMA4 PSMB2 PSTK PTPN22 R3HCC1 RAB11B RASAL2 RBBP8 RBPMS2 RETREG3 RFX1 RGS16 RHOC RHPN2 RIPK1 RNASEK RNF122 RNF180 RNF212 RNGTT RNLS RPGRIP1L RPL10A RPL17 RSRC2 RTF1 SACK1F SAMM50 SARAF SCG5 SDCBP SENP2 SEPTIN11 SEPTIN4 SERPINA6 SEZ6L2 SGK2 SGO1 SHISA4 SIX4 SLC1A4 SLC22A4 SLC2A11 SLC66A3 SLC8B1 SMG5 SMIM1 SMKR1 SNCG SNX10 SNX13 SNX14 SORBS1 SOX12 SPAST SPRYD3 SPTBN2 SS18L1 STAT6 STOX2 STXBP2 SUMO1 SV2B TAB2 TAF13 TBC1D14 TBC1D20 TBK1 TEDC1 TG TIAL1 TIFA TIMM50 TMEM17 TMEM35A TOMM5 TRAF7 TRIM16 TRMT44 TRPV1 TTC21B TTC6 TTC9 TTF2 TUBD1 TUBGCP5 TXNL1 UBAC2 UPF2 UROD USP35 VMP1 VPS52 WDFY1 WDR76 WFDC3 ZBTB46 ZBTB9 ZC3H10 ZFP28 ZFP82 ZNF334 ZNF425 ZNF501 ZNF773 ZNF841 ZNF93 ZSCAN9
Column: 12967_2024_5575_MOESM1_ESM.xlsx-AS-POD-AS-POD_UPREGULATED

Genes (5): FOXD1 GAPDH SENP2 SIX2 SUMO1
Column: 12967_2024_5575_MOESM2_ESM.docx-0-Unnamed_0

Paper: PMC11323595 (part 2 of 2)
